Paper: PMC4391593
Source: Rummagene, which extracts columns of genes from supplementary tables. Genes are given as human symbols even where the study used another organism, and not in the table's order.

Column: or-33-05-2169.nxml--Gene
Caption: The primers used for RFC1, DHFR, TYMS, FPGS, FPGH and HSP90AB1 are described in **Table I**  Sequences of the primers used for RT-PCRRFC1DHFRTYMSFPGSFPGHHSP90AB1
Genes (5): HSP90AB1 RFC1 DHFR FPGS TYMS
